Gene lists read by software from the paper's tables and supplementary files (Rummagene). Names were converted to human gene symbols, whatever the organism studied; row order is not kept.

Genes (7): BCL2 MAPK1 MYC PTCH1 TERT TP53 VIM
Column: 41598_2024_82233_MOESM1_ESM.pdf-0-Apoptosis_like_morpholog_y

Genes (5): EZR GZMB MRTFA MTOR TP53
Column: 41598_2024_82233_MOESM1_ESM.pdf-0-Entotic_cell_death

Genes (7): BAX BCL2 CASP3 CASP8 CFLAR FAS XIAP
Column: 41598_2024_82233_MOESM1_ESM.pdf-0-Extrinsi_c_apoptosi_s

Genes (7): WIPI2 XBP1 YWHAE YY1AP1 ZFP36 ZFP69B ZNF419
Column: 41598_2024_82233_MOESM1_ESM.pdf-0-Ferropt_osis

Genes (7): ADA BCL2 CASP8 EGFR FAS PTEN TP53
Column: 41598_2024_82233_MOESM1_ESM.pdf-0-Immunog_enic_cell_death

Genes (7): BAX BCL2 CASP3 CASP8 CBLIF FAS XIAP
Column: 41598_2024_82233_MOESM1_ESM.pdf-0-Intrinsi_c_apoptos_is

Genes (7): AKT1 ATM EGFR MTOR PDCD1 TNF TP53
Column: 41598_2024_82233_MOESM1_ESM.pdf-0-Lysosome_dependent_cell_death

Genes (7): AKT1 BCL2 KRT5 MYC RAC1 TP53 VIM
Column: 41598_2024_82233_MOESM1_ESM.pdf-0-Necrosis_like_morpholog_y

Genes (11): AR CASP3 CCND1 DNAH8 EGFR FAS GSN JAK2 NDE1 RAF1 TUBB
Column: 41598_2024_82233_MOESM1_ESM.pdf-1-TNF

Genes (7): ATG5 ATG7 BECN1 CDH1 CYBB LPAR2 RHOA
Column: 41598_2024_82233_MOESM1_ESM.pdf-1-MAP1L_C3A

Genes (9): AIFM1 BCL2L1 BIRC5 CASP10 CASP9 CYCS MCL1 TNF TP53
Column: 41598_2024_82233_MOESM1_ESM.pdf-1-FASLG

Genes (9): TTPA TUBE1 TXNIP UBC ULK1 ULK2 USP7 VEGFA VLDLR
Column: 41598_2024_82233_MOESM1_ESM.pdf-1-WIPI1

Genes (11): AKT1 BRAF CCND1 CDKN2A FASLG KIT KRAS MYC PDCD1 PIK3CA TNF
Column: 41598_2024_82233_MOESM1_ESM.pdf-1-ATM

Genes (8): AIFM1 BIRC5 CASP10 CASP9 CFLAR CYCS FASLG MCL1
Column: 41598_2024_82233_MOESM1_ESM.pdf-1-TP53

Genes (11): ABL1 CD274 DAPK1 ICAM1 IL1B JAK2 PPARG RIPK1 SRC STK11 VHL
Column: 41598_2024_82233_MOESM1_ESM.pdf-1-IL6

Genes (10): ABL1 AIFM1 CASP3 CASP8 CYCS IFNG IL2RA LETM1 PEPD SLC2A1
Column: 41598_2024_82233_MOESM1_ESM.pdf-1-FAS

Genes (6): FAS FASLG IFNG IL10 TRAF2 TRPV4
Column: 41598_2024_82233_MOESM1_ESM.pdf-1-IL1B

Genes (8): AIM2 CASP5 CASP8 DPP9 GZMA GZMB IL18 IL1B
Column: 41598_2024_82233_MOESM1_ESM.pdf-1-NLRP1

Genes (11): AIFM1 CAV1 CD40 CDKN1A CYCS EDN1 EDNRB MDM2 MKI67 SALL4 SNCA
Column: 41598_2024_82233_MOESM1_ESM.pdf-2-GLI1

Genes (7): ATIC BAG1 BAG3 BAK1 BAX BCL2 BID
Column: 41598_2024_82233_MOESM1_ESM.pdf-2-ATG7

Genes (10): AKT1 BID BOK CASP1 CASP2 CASP6 CASP7 MAPK8 PAWR PRKCD
Column: 41598_2024_82233_MOESM1_ESM.pdf-2-BCL2L1_1

Genes (8): STMN1 TBK1 TFAP2C TFR2 TGFBR1 TIMM9 TLR4 TP63
Column: 41598_2024_82233_MOESM1_ESM.pdf-2-TRIB3

Genes (10): BAX CASP3 CDH1 ERBB2 HRAS IFNG IL6 MTOR SCN5A STAT3
Column: 41598_2024_82233_MOESM1_ESM.pdf-2-CTNNB1

Genes (10): AKT1 BID BOK CASP2 CASP6 CASP7 MAPK8 NAIP PRKCD TNF
Column: 41598_2024_82233_MOESM1_ESM.pdf-2-CUBN

Genes (11): CDK4 CFLAR EGF MAPK14 MCL1 MITF PARP1 PKLR PTPN11 TGFBR2 TSC2
Column: 41598_2024_82233_MOESM1_ESM.pdf-2-HIF1A

Genes (11): ANXA5 BAX FASLG FOXP3 HIF1A KRT20 NFKB1 NLRP3 PAFAH1B1 PARP1 RIPK1
Column: 41598_2024_82233_MOESM1_ESM.pdf-2-PGR

Genes (8): CASP3 CASP6 DHX9 DPP8 MEFV NAIP NLRC4 NLRP9
Column: 41598_2024_82233_MOESM1_ESM.pdf-2-ZBP1

Genes (11): APP ATRIP CASP9 CD4 ETS1 NOS2 NOS3 PRKCD TGM1 TREX1 USP9X
Column: 41598_2024_82233_MOESM1_ESM.pdf-3-BAX

Genes (9): BAK1 BIRC3 FADD KRAS MAPK1 MOAP1 PARP1 RIPK1 SIVA1
Column: 41598_2024_82233_MOESM1_ESM.pdf-3-BIRC2

Genes (10): SLC7A5 SMAD7 SNX4 SOCS1 SP1 SRC SREBF1 SREBF2 SRXN1 STEAP3
Column: 41598_2024_82233_MOESM1_ESM.pdf-3-STK11

Genes (11): CD274 CD4 FGFR3 IL10 KITLG MAPK1 NRAS RB1 TERT VEGFA VHL
Column: 41598_2024_82233_MOESM1_ESM.pdf-3-TGFB1

Genes (10): BAK1 BIRC2 BIRC3 KRAS LIM2 MAPK1 MIP PARP1 PAWR SIVA1
Column: 41598_2024_82233_MOESM1_ESM.pdf-3-CASP1

Genes (11): BCL2L11 CBL CD36 CDK6 FLT1 GBA1 HMGB1 IGF1R IKBKB PROM1 PTGS2
Column: 41598_2024_82233_MOESM1_ESM.pdf-3-TSC1

Genes (11): AURKA BCL2L1 CASP1 CASP9 CAT GAPDH HSPA5 HTRA2 TKT TNFSF12 USF3
Column: 41598_2024_82233_MOESM1_ESM.pdf-3-TNFSF10

Genes (6): CASP3 CD40 CRP RIPK1 TLR4 TP53
Column: 41598_2024_82233_MOESM1_ESM.pdf-3-NUP62

Genes (12): ANXA5 BCL2L1 CASP7 CD44 CUL3 IL3 JUN LEP NME1 PARP1 SLC6A3 THBS1
Column: 41598_2024_82233_MOESM1_ESM.pdf-4-MAP3K1

Genes (9): ANXA5 APAF1 BAD BFAR BIRC7 CCAR1 MYC NRAS PEA15
Column: 41598_2024_82233_MOESM1_ESM.pdf-4-STAT3

Genes (8): SCP2 SETD1B SIRT3 SLC1A4 SLC2A1 SLC2A3 SLC2A6 SLC2A8
Column: 41598_2024_82233_MOESM1_ESM.pdf-4-SLC39A_14

Genes (11): ABL1 BAD BCL2L1 BCL6 BID CDKN1A CXCL8 IL2 LMNA RIPK1 XIAP
Column: 41598_2024_82233_MOESM1_ESM.pdf-4-ALK

Genes (9): APAF1 API5 BAD BBC3 MOAP1 MYC NRAS RIPK1 STAT3
Column: 41598_2024_82233_MOESM1_ESM.pdf-4-TNFRS_F10A

Genes (12): CHEK1 CTSD FOXO3 GSK3B HSPA5 IL6ST NOTCH3 SIRT1 SMPD1 TFEB TRAF2 YAP1
Column: 41598_2024_82233_MOESM1_ESM.pdf-4-SQSTM1

Genes (10): BNIP3 CASP2 ENDOG FGF14 GP6 GSS HMGB1 MBL2 SP1 XBP1
Column: 41598_2024_82233_MOESM1_ESM.pdf-4-TNFSF15

Genes (12): BIRC5 CAT EPO FDFT1 JAK3 MAPK8 MCL1 NOS1 PRKCE REN SIRT1 TLR3
Column: 41598_2024_82233_MOESM1_ESM.pdf-5-PRKCA

Genes (10): BBC3 CASP4 IL10 IL1B IL6 JUN NOL3 PERP TRAF2 TRIAP1
Column: 41598_2024_82233_MOESM1_ESM.pdf-5-AVEN

Genes (9): PROM2 PSAT1 PTEN PTGS2 RB1 RELA RGS4 RIPK1 RPTOR
Column: 41598_2024_82233_MOESM1_ESM.pdf-5-SAT1

Genes (12): BRCA1 BRCA2 CTLA4 CXCR4 EPCAM ICAM1 IL1B JAK2 NFKB1 RET STAT1 TTN
Column: 41598_2024_82233_MOESM1_ESM.pdf-5-MAPK8

Genes (11): AEN ANXA5 AVEN CASP4 CCAR1 CCAR2 FADD JUN MDM2 PEA15 PERP
Column: 41598_2024_82233_MOESM1_ESM.pdf-5-BIRC7

Genes (12): AHR BECN1 CD86 CTNND1 CTSB ITGA5 NLRP3 PARK7 PKM SHC1 STK4 TRAF6
Column: 41598_2024_82233_MOESM1_ESM.pdf-5-VCP

Genes (10): BECN1 CAPN1 DIABLO ENO1 IAPP MYO10 PDLIM1 PLA2G7 RPAIN TYMS
Column: 41598_2024_82233_MOESM1_ESM.pdf-5-NRIP1

Genes (9): ADAR COL1A1 FADD IL1RN MYLK TGFB1 TGFB2 TNFSF8 XIAP
Column: 41598_2024_82233_MOESM1_ESM.pdf-5-ICAM1

Genes (9): AGER BRD4 CPTP FMR1 GJA1 PCSK9 SNIP1 UBR2 VDR
Column: 41598_2024_82233_MOESM1_ESM.pdf-5-MIR55_6

Genes (12): ADIPOQ ANXA1 CASP1 CASP6 CD47 DNASE1 FDPS HTRA2 LTF RASSF1 TNFSF10 XDH
Column: 41598_2024_82233_MOESM1_ESM.pdf-6-BIRC8

Genes (12): BCL2L2 BIK CASP14 CASP5 CXCL8 E2F1 GZMB IL2 MDM2 MTOR NFKB1 TRADD
Column: 41598_2024_82233_MOESM1_ESM.pdf-6-IFNG

Genes (11): PEX6 PGD PHF21A PHKG2 PIR PLA2G6 PLIN2 PLIN4 PML POR PRDX1
Column: 41598_2024_82233_MOESM1_ESM.pdf-6-PRDX6

Genes (11): CD44 FLT3 ITGB1 JUN NCAM1 PIK3R1 PPARG SRC STK11 TNFSF10 VCAM1
Column: 41598_2024_82233_MOESM1_ESM.pdf-6-PTCH1

Genes (10): AATF AREL1 BFAR CHEK2 DAXX E2F1 MTOR NFKB1 NOL3 TRIAP1
Column: 41598_2024_82233_MOESM1_ESM.pdf-6-CIAPIN_1

Genes (12): ANXA2 C9orf72 DDR1 HCK HSPA8 IL1R1 MAP3K7 PRKAA1 RIPK3 RPS27A VTN XRCC5
Column: 41598_2024_82233_MOESM1_ESM.pdf-6-HDAC6

Genes (9): CD70 IL4 LTB PTGS2 RIPK3 SMAD3 TRAF1 TRAF3 VCAM1
Column: 41598_2024_82233_MOESM1_ESM.pdf-6-ACTA2

Genes (8): CTSV IFI16 KIF23 PKM SMIM1 TET2 TRAF6 UTS2
Column: 41598_2024_82233_MOESM1_ESM.pdf-6-IKBKE

Genes (12): APOL1 CAPN1 CASP2 DYNC1I2 F2R FAM111A GADD45A LALBA MAPK14 STAT5A TP73 TUBA4A
Column: 41598_2024_82233_MOESM1_ESM.pdf-7-CHP1

Genes (10): BECN1 DFFA GSK3B HSPA5 IL4 PTEN RAF1 SOD2 TGFB1 TLR4
Column: 41598_2024_82233_MOESM1_ESM.pdf-7-EGFR

Genes (12): NT5DC2 OSBPL9 OTUB1 OXSR1 P4HB PANX1 PARK7 PCK2 PEBP1 PEX10 PEX12 PEX2
Column: 41598_2024_82233_MOESM1_ESM.pdf-7-PEX3

Genes (11): BIRC5 C11orf65 CD40 CFLAR HIF1A IL2RA IL4 MUC1 NPM1 PTPN11 TGFBR2
Column: 41598_2024_82233_MOESM1_ESM.pdf-7-EGF

Genes (7): CAAP1 DDIAS ECSCR EGFR GZMB MAPK3 TRAF2
Column: 41598_2024_82233_MOESM1_ESM.pdf-7-RAF1

Genes (12): ARSA CD1D CTSK GDF15 IFNGR1 IRAK1 IRF3 KCNB1 LAMP2 NEDD4 ROR2 TAB2
Column: 41598_2024_82233_MOESM1_ESM.pdf-7-UBC

Genes (8): ACE CFLAR HLA-B LEP NFKB1 PRKG1 TGFBR1 TRAF6
Column: 41598_2024_82233_MOESM1_ESM.pdf-7-CSF2

Genes (10): APAF1 BAK1 BCL2L11 BECN1 LINGO1 PLA2G4A SIRT3 TERF1 TUBA1B VDAC1
Column: 41598_2024_82233_MOESM1_ESM.pdf-8-ATRIP-_TREX1

Genes (9): CD4 DAXX FOXO3 HIF1A HTRA2 MAPK3 PTGS2 TP73 VEGFA
Column: 41598_2024_82233_MOESM1_ESM.pdf-8-CDK1

Genes (12): NF2 NFS1 NGB NNMT NOS2 NOX1 NOX3 NOX5 NQO1 NR1D1 NR1D2 NR4A1
Column: 41598_2024_82233_MOESM1_ESM.pdf-8-NRAS

Genes (12): CASP9 CYCS FGF2 FH HAVCR2 HLA-B INS KDR MCL1 MDM2 NFKBIA PCNA
Column: 41598_2024_82233_MOESM1_ESM.pdf-8-CDK4

Genes (11): ATM BIK CASP14 CASP5 CLU ERBB2 HIF1A HRAS LMNA PTEN TP73
Column: 41598_2024_82233_MOESM1_ESM.pdf-8-FOXO3

Genes (12): ATG5 CAPN1 CSNK1A1 CTSL CUL1 IAPP LAMP1 MCOLN1 PPIA RB1CC1 RPS6KA3 STUB1
Column: 41598_2024_82233_MOESM1_ESM.pdf-8-TRIM28

Genes (12): ALB BIRC3 CYCS FLNA HMGB1 IL2 IL4I1 MYH11 SELE TGFB3 TGFBR2 VEGFA
Column: 41598_2024_82233_MOESM1_ESM.pdf-8-LOX

Genes (9): ATP12A BAD ENDOG HERPUD1 PDE5A RUNX3 SIRT2 STK17B TFPT
Column: 41598_2024_82233_MOESM1_ESM.pdf-9-IDO1

Genes (6): CCND1 F10 IGF1R IL2RA PMAIP1 RELA
Column: 41598_2024_82233_MOESM1_ESM.pdf-9-ATM

Genes (8): MT1G MT3 MTCH1 MTDH MTOR MUC1 MYB NCF2
Column: 41598_2024_82233_MOESM1_ESM.pdf-9-NEDD4_L

Genes (8): APC CD28 FGFR1 IL7 MAPK14 PARP1 RAC1 WT1
Column: 41598_2024_82233_MOESM1_ESM.pdf-9-CD40LG

Genes (8): APP BECN1 CD4 CDK1 DFFA IGF1 PTGS2 TGFB1
Column: 41598_2024_82233_MOESM1_ESM.pdf-9-ELAPO_R1

Genes (9): APOD CBLB GAA HGS PEBP1 PHLPP1 RAB7A RPTOR UBB
Column: 41598_2024_82233_MOESM1_ESM.pdf-9-SERPINB3

Genes (6): BIRC2 CASP1 ELN IL17A MAPK1 TRAF5
Column: 41598_2024_82233_MOESM1_ESM.pdf-9-IL1R1

Genes (7): BSG CEBPB CEP55 CXCL8 IKZF1 PGF TFAM
Column: 41598_2024_82233_MOESM1_ESM.pdf-9-MMP1

Genes (9): ATOH1 H1-1 H2BC21 PDGFD PPP3R2 PRDX5 PRDX6 SQLE TOP3B
Column: 41598_2024_82233_MOESM1_ESM.pdf-10-PSIP1

Genes (10): CLU IGF1 IL15 IL1A JAK2 MAPK9 PIK3CG PTK2 RNF34 SIRT1
Column: 41598_2024_82233_MOESM1_ESM.pdf-10-TET2

Genes (10): ABCB1 APP BCR CXCL12 FGFR2 IL3 NFE2L2 SYK TSC2 VIM
Column: 41598_2024_82233_MOESM1_ESM.pdf-10-MITF

Genes (6): CCND1 HSPA5 HTRA2 LDB3 PML SOD2
Column: 41598_2024_82233_MOESM1_ESM.pdf-10-VEGFA

Genes (10): AQP2 CLCN7 CLDN5 CSNK1E DACT1 MAP1LC3A NUMB RAB5A TNK2 VPS33A
Column: 41598_2024_82233_MOESM1_ESM.pdf-10-IFNAR1

Genes (7): BBC3 BMI1 FPR1 KL MIF PTEN ZNF7
Column: 41598_2024_82233_MOESM1_ESM.pdf-10-CASP_2

Genes (9): CBS CD27 FBN1 FOXE3 HBB IFNA1 MMP9 RELT TERT
Column: 41598_2024_82233_MOESM1_ESM.pdf-10-SMAD4

Genes (11): ADRB3 BCL2L2 BIK GPR87 H3C15 MAPK13 PLAAT4 PRDX4 RPS5 UBE3C WNK3
Column: 41598_2024_82233_MOESM1_ESM.pdf-11-GZMA

Genes (10): BAG3 CDK2 DAPK1 FOS HDAC9 ICAM1 IL18 IL3 TLR2 VDAC1
Column: 41598_2024_82233_MOESM1_ESM.pdf-11-PML

Genes (10): CD34 CD3E CDK1 ENG FOS IRF1 KCNH2 RELA TP73 TRA
Column: 41598_2024_82233_MOESM1_ESM.pdf-11-TFRC

Genes (10): ACTA2 CDK2 ESR1 HINT1 IFNG IL10 IL2 RB1 SIRT1 TRADD
Column: 41598_2024_82233_MOESM1_ESM.pdf-11-BCL2L_14

Genes (11): ABL2 AGFG1 ARL8B GABRA1 MAP1LC3B MSTN SLC1A5 SNAP23 UBE2D1 ULK1 VPS4B
Column: 41598_2024_82233_MOESM1_ESM.pdf-11-NCOA4

Genes (8): ATG5 C5 C6 C7 C9 CD74 EGR1 SP1
Column: 41598_2024_82233_MOESM1_ESM.pdf-11-ESR2

Genes (10): BCL2 BGN CD14 CSF1 JUN MFAP5 MLKL NFKBIA PLOD1 TLR2
Column: 41598_2024_82233_MOESM1_ESM.pdf-11-BAX

Genes (8): GSK3B ICAM1 MST1 PRF1 PTGS2 STK4 TLR2 VTN
Column: 41598_2024_82233_MOESM1_ESM.pdf-11-MALT_1

Genes (9): BIRC6 CCL2 CXCR3 DFFB IL5 RIPK3 SRC TRAF1 TXN
Column: 41598_2024_82233_MOESM1_ESM.pdf-12-CTLA4

Genes (12): CAV1 CD247 CSF2 CSF3 FHIT GZMB HLA-A HMGB1 MMP9 PTGS2 SOD1 TSC1
Column: 41598_2024_82233_MOESM1_ESM.pdf-12-PRF1

Genes (9): AKT2 CXCL8 FLNC IGF1R IL3 OPA1 PIK3CG PPARG RELA
Column: 41598_2024_82233_MOESM1_ESM.pdf-12-DDIT3

Genes (11): ATP13A2 BACE2 CALCOCO2 GABARAP LGALS8 RNF41 SBF2 TAB3 UBE2D3 VAMP7 VAMP8
Column: 41598_2024_82233_MOESM1_ESM.pdf-12-GABARAPL1

Genes (10): EDAR ESR1 HMOX1 IKBKB JAG1 MAT2A MMP1 NOS2 PARP1 SMAD2
Column: 41598_2024_82233_MOESM1_ESM.pdf-12-CHUK

Genes (10): ABL1 APP ATG5 BCL10 BRCA1 FAF1 HMGB1 IFI27 PPARG STK4
Column: 41598_2024_82233_MOESM1_ESM.pdf-13-DDIT3

Genes (10): HAVCR1 IDH1 IFNG IL1B IL33 INTS2 ISCU JDP2 JUN KLHL24
Column: 41598_2024_82233_MOESM1_ESM.pdf-13-KRAS

Genes (11): CALM2 CREBBP FOXP3 GATA2 IGF1 KLRK1 MLH1 MYD88 TLR4 TP63 TRB
Column: 41598_2024_82233_MOESM1_ESM.pdf-13-MMP2

Genes (6): ABL1 BRCA2 IL1B IL6 TET2 TIA1
Column: 41598_2024_82233_MOESM1_ESM.pdf-13-HRK

Genes (11): ATG13 CBLL1 GABARAPL2 MCOLN2 MCOLN3 RAB21 SMCR8 STX5 UBE2D2 ULK2 VPS11
Column: 41598_2024_82233_MOESM1_ESM.pdf-13-UBE2E1

Genes (7): COL3A1 CSF3 FBN2 INS MED12 MMP3 RELA
Column: 41598_2024_82233_MOESM1_ESM.pdf-13-F3

Genes (7): CDK9 IRF3 PPARG PTEN TLR3 TSLP UCP1
Column: 41598_2024_82233_MOESM1_ESM.pdf-13-HDAC_6

Genes (9): AR CD40 ERBB3 ESR1 HMOX1 HSPB1 NGF RB1 TERT
Column: 41598_2024_82233_MOESM1_ESM.pdf-14-CDKN1_B

Genes (9): GSK3B HAMP HBA1 HCAR1 HELLS HIC1 HILPDA HNF4A HRAS
Column: 41598_2024_82233_MOESM1_ESM.pdf-14-hsa_circ__000836_7

Genes (10): BTK CCL2 CD19 CD8A EPO FN1 ICOS IL1A LHCGR MAPK3
Column: 41598_2024_82233_MOESM1_ESM.pdf-14-IGF1R

Genes (9): AKT3 BRCA1 CBL CSE1L MAPK9 NR3C1 PCNA PTK2 TP63
Column: 41598_2024_82233_MOESM1_ESM.pdf-14-SRC

Genes (10): CACYBP EI24 FYCO1 GPSM1 ILKAP MREG PDE1C PLEKHM1 ROBO3 SHFL
Column: 41598_2024_82233_MOESM1_ESM.pdf-14-VPS16

Genes (8): BMP6 COL5A1 COL5A2 EDA MEFV NEK9 NGFR NPM1
Column: 41598_2024_82233_MOESM1_ESM.pdf-14-COMP

Genes (10): CAT CHUK F3 IFNA1 NFE2L2 NR4A1 PIK3CA SOD1 STAT1 YAP1
Column: 41598_2024_82233_MOESM1_ESM.pdf-15-EGF

Genes (7): FZD7 G6PD GCH1 GDF15 GPAT4 GPT2 GPX2
Column: 41598_2024_82233_MOESM1_ESM.pdf-15-GRIA3

Genes (9): ALB BIRC3 CD36 CDK6 POU5F1 SLC4A1 TET2 THY1 TLR2
Column: 41598_2024_82233_MOESM1_ESM.pdf-15-HGF

Genes (10): BDNF DFFB DYSF FOS HDAC9 HSPB1 NFE2L2 RIPK3 VDAC1 XAF1
Column: 41598_2024_82233_MOESM1_ESM.pdf-15-JAK2

Genes (12): ATG4A CTSV LAMTOR5 MAEL NLRP6 SCFD1 SEC22B SIGLEC15 SLC2A12 STX6 VPS18 VPS41
Column: 41598_2024_82233_MOESM1_ESM.pdf-15-ACP2

Genes (8): EDA2R F5 FN1 GATA4 GBA1 HEY2 TRAF4 TRAP1
Column: 41598_2024_82233_MOESM1_ESM.pdf-15-NDE1

Genes (11): FNDC4 FNDC5 GBP5 MKI67 MRE11 NLRP6 NR1H2 PARP1 PRKN USP47 USP8
Column: 41598_2024_82233_MOESM1_ESM.pdf-15-CAMP

Genes (12): CD274 CHEK2 ERBB2 HRAS IKBKB KRT18 MPO NR3C1 PCNA RARA TLR3 TP63
Column: 41598_2024_82233_MOESM1_ESM.pdf-16-PAK2

Genes (9): EPAS1 FADS1 FADS2 FAR1 FBXW7 FH FLT3 FNDC5 SELENOI
Column: 41598_2024_82233_MOESM1_ESM.pdf-16-FXN

Genes (11): B2M CCL5 CD27 CREB1 FCGR3A GFAP HMOX1 IFNA1 ING1 ITGB2 PDGFRA
Column: 41598_2024_82233_MOESM1_ESM.pdf-16-MIR29A

Genes (9): CD40 EGF IL4 IL5 PDCD6 PIK3CA PTPN11 TCN2 YAP1
Column: 41598_2024_82233_MOESM1_ESM.pdf-16-HMGB1

Genes (8): CASP9 EP300 HGF IL2RB NOD2 SMAD6 SRFBP1 TIMP1
Column: 41598_2024_82233_MOESM1_ESM.pdf-16-GPT

Genes (9): APOL1 IL1A IL36B IL36G IRF1 IRF2 NLRP7 PRTN3 TP63
Column: 41598_2024_82233_MOESM1_ESM.pdf-16-TCEA3

Genes (11): ABCB1 ALB CCNA2 CCNB1 ENDOG HIPK2 HSPA4 IFNB1 IRF1 MADD PRPF8
Column: 41598_2024_82233_MOESM1_ESM.pdf-17-YWHA_B

Genes (11): DNAJB6 DPP4 DRD4 DRD5 DUOX1 DUOX2 DUSP1 EGFR EGLN2 ELOVL5 EMC2
Column: 41598_2024_82233_MOESM1_ESM.pdf-17-ENPP2

Genes (12): ANXA5 CALR FBXW7 GBA1 ITGA4 ITGB3 MAPT MSH6 NGF PROM1 SOX2 SPP1
Column: 41598_2024_82233_MOESM1_ESM.pdf-17-IL15

Genes (11): AR F3 FAF1 GSK3B MYH7 PDCD5 RNF7 TLR4 TTN TXN VCP
Column: 41598_2024_82233_MOESM1_ESM.pdf-17-PRKN

Genes (10): CCL5 CTLA4 GZMB IL2RA PPARG ROBO4 STAT1 STAT3 TANK TINF2
Column: 41598_2024_82233_MOESM1_ESM.pdf-17-ELANE

Genes (8): CCL5 CD69 CDK4 DAPK3 F7 IRF3 NLRP1 NOS2
Column: 41598_2024_82233_MOESM1_ESM.pdf-18-MMP9

Genes (10): CISD1 CISD2 CS CXCL2 CYB5R1 CYBB CYP4F8 DCAF7 DDIT3 DDIT4
Column: 41598_2024_82233_MOESM1_ESM.pdf-18-DECR1

Genes (12): BAK1 CAT CCR5 CLU ERBB4 IGH IL13 IL2RB NOS2 NTRK1 PRKCA VWF
Column: 41598_2024_82233_MOESM1_ESM.pdf-18-CSF1

Genes (11): ABCB1 ALB CARD8 CAV3 CCNA2 CHUK F10 NGF SOD1 SYVN1 TRAF1
Column: 41598_2024_82233_MOESM1_ESM.pdf-18-FOXO1

Genes (8): ACAN FGF2 HLA-A IGF1 IL12B SOD2 STING1 TICAM1
Column: 41598_2024_82233_MOESM1_ESM.pdf-18-CREBB_P

Genes (9): BAK1 EED POLA1 POLA2 PRIM1 PRIM2 RBBP4 RBBP7 SUZ12
Column: 41598_2024_82233_MOESM1_ESM.pdf-18-CYCS

Genes (11): CD27 CDK5 GSK3A IL13 NGFR PIDD1 PIK3R1 PRF1 PRKCA PTPA WWOX
Column: 41598_2024_82233_MOESM1_ESM.pdf-19-FCER2

Genes (11): CAPG CARS1 CAV1 CD44 CD82 CDCA3 CDH1 CDO1 CEBPG CHMP5 CHMP6
Column: 41598_2024_82233_MOESM1_ESM.pdf-19-CHP1

Genes (12): CASP1 CD79A CEP85L E2F1 ENO2 ERBB3 MMP1 NGFR PMS2 ROS1 SOX9 SP1
Column: 41598_2024_82233_MOESM1_ESM.pdf-19-CEACAM_1

Genes (11): BNIP3 BRAF CAT CDK5 DSP HDAC1 IGFBP3 MMP9 RARA STK4 TGM2
Column: 41598_2024_82233_MOESM1_ESM.pdf-19-EP300

Genes (7): AKT1 ANXA5 B2M IL15 OTULIN POLG PSMD2
Column: 41598_2024_82233_MOESM1_ESM.pdf-19-IFNB1

Genes (11): CD8A CDH1 CXCR4 ELANE FOXO1 IL17A IL24 PDCD1 PRKN SMPD1 SP1
Column: 41598_2024_82233_MOESM1_ESM.pdf-20-YWHA_E

Paper: PMC11680692 (part 1 of 2)
